Gene lists read by software from the paper's tables and supplementary files (Rummagene). Names were converted to human gene symbols, whatever the organism studied; row order is not kept.

Genes (6): B3GAT1, CD8A, KLRD1, NCAM1, PTPRC, SELL
Column: pharmaceuticals-16-00537.nxml--CDs
Caption: manufactured by Beckman Coulter, Indianapolis, IN, USA was used to study NK cell phenotype (**Table 8**)  Maim characteristics of antibodies used for flow cytometryCD57CD94CD62LCD56CD16CD8CD3CD45

Paper: PMC10144656
